Paper: PMC6658115
Source: Rummagene, which extracts columns of genes from supplementary tables. Genes are given as human symbols even where the study used another organism, and not in the table's order.

Column: pgen.1008245.s005.xlsx-Sheet1-GENE
Caption: (representing 99 unique mapped genes) (S3 Table), and 86 tissue-specific gene associations with S-PrediXcan (**S4 Table**)  Significant (Bonferroni correction, P<1.7 × 10−5) S-PrediXcan gene-based results.(XLSX)  Click here for additional data file
Genes (44): ACADS AMT BATF BTN3A2 BTN3A3 CHADL CHMP3 CHRNB1 CLP1 CSKMT DENND1B DHX38 ESR2 FADS1 GPX1 HLA-DOA IST1 KLC1 LPXN LRFN5 MYO18A NEGR1 OPN3 OR2B8 PCDHA2 PGBD1 POLI PPP3CC PRSS16 RERE SLC30A9 SPPL3 THAP5 TMEM106B TMEM161B TMEM33 XPNPEP3 ZBTB12 ZC3H7B ZKSCAN3 ZNF184 ZSCAN23 ZSCAN31 ZSCAN9

Column: pgen.1008245.s004.xlsx-Sheet1-NAME
Caption: (S2 Table), 217 significant tissue-specific gene associations with eMAGMA (representing 99 unique mapped genes) (**S3 Table**)  Significant (Bonferroni correction, P<5.0 × 10−6) eMAGMA gene-based results.(XLSX)  Click here for additional data file
Genes (99): ACADS AFAP1 ASCC3 BAG6 BTN2A1 BTN3A2 BTN3A3 C2 C4A C4B CCHCR1 CHD6 CLIC1 CLP1 CRB1 CSNK2B CYP21A2 DCAF4L1 DCC DDAH2 DDR1 DDX39B DENND1B EEF1AKMT3 EP300 ESR2 FADS1 FADS2 FLOT1 GPX1 GSDME HLA-B HLA-C HLA-DRB1 HLA-G HMGN4 IER3 KIAA1143 LRFN5 LY6G5B LY6G5C MCHR1 MCHR2 MFF MICB MPIG6B MTHFD1 MYO18A NEGR1 PBX2 PCDHA1 PCDHA10 PCDHA13 PCDHA2 PCDHA3 PCDHA4 PCDHA7 PCDHA8 PCDHA9 PCMTD1 PGBD1 PHYHIP PLCL1 POU5F1 PRRC2A PRSS16 RERE RSRC1 SF3B1 SLC25A17 SLC30A9 SPPL3 TEF TLR4 TMCO6 TMEM106B TMEM161B TMEM258 TMEM33 TMEM64 TPSD1 TRIM26 TRIM38 TRMT61A TTC12 VARS2 XPNPEP3 ZC3H7B ZFP57 ZKSCAN3 ZKSCAN8 ZNF184 ZNF197 ZNF502 ZSCAN12 ZSCAN23 ZSCAN26 ZSCAN31 ZSCAN9

Column: pgen.1008245.s003.xlsx-Sheet1-NAME
Caption: are shown in Table 1. We identified 137 unique mapped depression-associated genes with MAGMA (**S2 Table**)  Significant (Bonferroni correction, P<2.6 × 10−6) MAGMA gene-based results.(XLSX)  Click here for additional data file
Genes (136): AIF1 ARB2A BAG6 BEND4 BTN1A1 BTN2A1 BTN3A2 CACNA1E CACNA2D1 CHD6 CHD7 CKB COA8 CSNK2B CTNND1 DCAF4L1 DCC DCDC1 DDR1 DENND1A DHODH DLST DRD2 EMILIN3 ENOX1 ESR2 FADS1 FADS2 FAM120A FH FHIT GRIK5 GRM5 H1-5 H2AC16 H2BC13 H2BC15 H4C13 HLA-B HP HPR HSPE1-MOB4 IQCJ IQCJ-SCHIP1 KDM3A KLC1 LIN28B LRFN5 LSM2 MED19 MEF2C MEGF11 MOB4 MR1 MSH5 MTUS2 MUC22 MUCL3 NEGR1 OLFM4 OR12D3 OR2B2 PAX6 PCDH9 PCDHA1 PCDHA10 PCDHA11 PCDHA13 PCDHA2 PCDHA3 PCDHA4 PCDHA5 PCDHA6 PCDHA7 PCDHA8 PCLO PCSK5 PGBD1 PLCL1 PMFBP1 PRDM5 PROX2 PRRC2A PRSS16 PXDNL RAB27B RANGAP1 RBFOX1 RBM25 RERE RFTN2 ROBO2 RPS6KL1 RSRC1 RTN1 SAMD3 SEMA6D SF3B1 SFTA2 SHISA9 SIM1 SLC2A9 SLC30A9 SORBS3 SORCS3 SOX5 SOX6 SPPL3 TCAIM TCF4 TENM2 TMEM106B TMEM161B TMX2 TOPAZ1 TRABD TRIM26 TRIM31 TRMT10C UNC5C YLPM1 ZC3H7B ZCCHC7 ZDHHC5 ZKSCAN4 ZKSCAN7 ZKSCAN8 ZNF165 ZNF184 ZNF197 ZNF445 ZNF660 ZSCAN12 ZSCAN16 ZSCAN26 ZSCAN9

Column: pgen.1008245.s006.xlsx-Sheet1-GENE
Caption: by both MAGMA and eMAGMA mapping strategies in at least one tissue (Fig 1; **S5 Table**)  Overlap between significant MAGMA and eMAGMA gene-based results and the corresponding S-PrediXcan associations.(XLSX)  Click here for additional data file
Genes (41): BAG6 BTN2A1 BTN3A2 CHD6 CSNK2B DCAF4L1 DCC DDR1 ESR2 FADS1 FADS2 HLA-B LRFN5 NEGR1 PCDHA1 PCDHA10 PCDHA13 PCDHA2 PCDHA3 PCDHA4 PCDHA7 PCDHA8 PGBD1 PLCL1 PRRC2A PRSS16 RERE RSRC1 SF3B1 SLC30A9 SPPL3 TMEM106B TMEM161B TRIM26 ZC3H7B ZKSCAN8 ZNF184 ZNF197 ZSCAN12 ZSCAN26 ZSCAN9

Column: pgen.1008245.s007.xlsx-Sheet1-GENE
Caption: eMAGMA associations, 35 (16%) also had a significant S-PrediXcan association in the same tissue (**S6 Table**)  Overlap between significant eMAGMA and S-PrediXcan results.(XLSX)  Click here for additional data file
Genes (24): ACADS BTN3A2 BTN3A3 CLP1 DENND1B ESR2 FADS1 GPX1 LRFN5 MYO18A NEGR1 PCDHA2 PGBD1 PRSS16 RERE SLC30A9 TMEM106B TMEM33 XPNPEP3 ZKSCAN3 ZNF184 ZSCAN23 ZSCAN31 ZSCAN9
